Paper: PMC12070756
Source: Rummagene, which extracts columns of genes from supplementary tables. Genes are given as human symbols even where the study used another organism, and not in the table's order.

Column: 13073_2025_Article_1483.nxml-Table_3-Gene
Genes (6): GLA SMPD1 NPC1 IDS GALC GAA

Column: 13073_2025_1483_MOESM1_ESM.pdf-3-SGSH
Genes (13): GALC GLA GUSB GLB1 GALNS SMPD1 GAA HEXB NPC2 ARSA HGSNAT HEXA ARSB

Column: 13073_2025_1483_MOESM1_ESM.pdf-4-QDPR
Genes (34): GCDH MAT1A ASS1 ACADVL MMAA HADHA CBS SLC25A13 PRODH MMUT MMAB ARG1 ASL MCCC1 PCCA MLYCD IVD HLCS AUH ALDH5A1 OTC MTHFR PCCB HMGCL ACAD8 GLDC SLC25A15 ACADSB CPS1 ACAT1 BTD MMACHC MCCC2 AMT

Column: 13073_2025_1483_MOESM1_ESM.pdf-5-HADHB
Genes (32): GBE1 PYGM PGM1 PHKB HBA1 GALK1 SLC37A4 CPT2 PHKA1 ABCG8 PHKA2 RPS19 RPS26 G6PC1 HBA2 CPT1A HBB SLC25A20 SLC22A5 ABCG5 PHKG2 RPL11 GAA ETFDH LDLR GALT ACADM NADK2 ACADS AGL PYGL GALE

Column: 13073_2025_1483_MOESM1_ESM.pdf-6-PRF1
Genes (34): TSHR ATP8B1 ABCB11 REEP1 PHEX MYO15A PROP1 ALDH7A1 CHD7 SPG11 INSR SCN1A ATL1 CLCN1 ABCB4 G6PD SMN1 DUOXA2 KCNJ11 GJB2 PROKR2 ABCC8 ANOS1 UNC13D NR0B1 SPAST CYP17A1 CYP11B1 DMD DUOX2 SLC26A4 TH SLC2A1 FGFR1

Column: 13073_2025_1483_MOESM1_ESM.pdf-7-TMC1
Genes (27): MEFV MYO7A RAG1 CDH23 TMPRSS3 IL2RG RB1 OTOF BTK COL4A4 USH2A CD40LG COL4A5 MT-ND4 HSD3B7 SH2D1A XIAP ELANE CYBB ATP7A PCDH15 SLC12A3 CYP27A1 WAS COL4A3 ATP7B ALPL

Column: 13073_2025_1483_MOESM1_ESM.pdf-8-ALPL
Genes (10): COL4A5 MT-ND4 COQ4 RB1 COL4A3 TSC1 COL4A4 SLC12A3 CFTR TSC2
